Gene lists read by software from the paper's tables and supplementary files (Rummagene). Names were converted to human gene symbols, whatever the organism studied; row order is not kept.

Genes (13): CD34 FES GABRA1 GJB1 GRIN1 GRM1 ITGAM KLF4 MYC POU5F1 PTPRC SLC17A7 SOX2
Column: 42003_2024_7313_MOESM3_ESM.xlsx-a-Fig2b-Unnamed_0

Genes (31): ARG1 BCL2 CASP3 CD34 CD40 CD68 CD80 CD86 ENPP3 FES GABRA1 GJB1 GLS GRIN1 IFNA1 IFNB1 IFNG IL10 IL12B IL13 IL1A IL1B IL5 IL6 MRC1 NOS2 PTPRC SLC17A7 STAT6 TNF XPO1
Column: 42003_2024_7313_MOESM3_ESM.xlsx-g-Fig4b-Unnamed_0

Genes (35): AIF1 ARG1 CASP3 CD40 CD68 CD80 DLG4 EOMES FOXG1 GABRA1 GFAP GJB1 GLS GRIN1 IFNA1 IFNB1 IFNG IL10 IL1A IL1B IL6 ITGAM MAP2 MBP MKI67 MRC1 NOS2 OLIG2 PAX6 RBFOX3 S100B SLC17A7 STAT6 TNF TUBB3
Column: 42003_2024_7313_MOESM3_ESM.xlsx-l-Fig4f-Unnamed_0; 42003_2024_7313_MOESM3_ESM.xlsx-t-FigS6d-Unnamed_0

Paper: PMC11621364
